Paper: PMC2987883
Gene lists read by software from the paper's tables and supplementary files (Rummagene). Names were converted to human gene symbols, whatever the organism studied; row order is not kept.

Column: 1752-0509-4-146-S3.XLS-Statistics_Inhib_observ_set_PUB-Unnamed_1
Caption: the microarray time series data is summarized in Table 1 and in Additional file **3**  Additional file 3Results of statistical analysis of microarray data [21]. 'Additional file 3.xls' comprises calculated slopes, variations and corresponding p-values for microarray data of gene responses on both inhibition and recovery of EWS-FLI1. All the transcript variants of genes present in our network model were grouped and the statistical tests were applied to such 'gene' data rather than 'transcript variant' data, to give a comprehensive picture of gene behaviors  Click here for file
Genes (32): CAVIN3, PIK3CA, MYC, CCNE2, MAPK13, TNFRSF8, RASA1, TNFRSF1A, TNFSF9, RHOH, NFKB1, TGFBI, TNFAIP3, PFAS, ECM2, ECM1, RHOA, PDGFRB, FAS, CYCS, RHOG, RAC2, MYCBP, TNFAIP6, PRKCB, TGFB1I1, NRAS, IER3, RHOC, TNFRSF13B, IGFBP3, CDKN1A

Column: 1752-0509-4-146-S3.XLS-Statistics_Inhib_observ_set_PUB-Unnamed_7
Genes (86): PTPN11, CDKN1C, TNFAIP3, MCL1, TNFAIP8, CDKN1A, RHOQ, GSK3B, MYC, PRKCA, RAC1, E2F3, PRKCQ, NRAS, CCNE1, CDKN2D, FAS, SKP2, MAPK8, E2F4, CTSB, MAPK1, RHOA, ECM1, SFN, ECM2, TGFBI, PIK3C3, CCNA2, E2F2, BID, CCNA1, MYCBP, CCNH, IGF1, CYCS, PRKCH, RASA1, PRKCB, RBL2, PRKCD, RHOC, PRKCE, SKP1, RAC2, CDC20, CDKN2C, TNFRSF1A, EP300, CDC25A, CCND1, JUN, HRAS, PIK3CA, RRAS, TNFSF9, PRKCZ, CDKN1B, CASP8, BAD, TGFBR2, TNFSF18, MAPK10, E2F1, TNFSF15, RHOG, NFKB1, IER3, PRKCI, PIK3R1, CCNB1, BCL2L1, TGFB2, FADD, SOS1, AKT1, PFAS, CFLAR, IGFBP3, CUL1, PDGFRB, PIK3CD, E2F5, CCNE2, E2F6, SOS2

Column: 1752-0509-4-146-S3.XLS-Statistics_Inhib_observ_set_PUB-Unnamed_15
Genes (23): IGFBP3, CDK7, NFKB1, TGFBI, IER3, PRKCB, FBXW7, IGF1, TNFAIP6, MYCBP, AKT1, RHOC, ANAPC2, TNFSF9, RRAS, CCNE1, TNFRSF12A, ECM1, TNFSF14, MRAS, PDGFRB, HRAS, RHOB

Column: 1752-0509-4-146-S3.XLS-Statistics_Inhib_observ_set_PUB-Unnamed_19
Genes (32): CDKN2D, SKP2, CDKN1C, MYCBP, BCL2L11, E2F5, PDGFRB, SOS2, RASA1, TNFAIP8, RBL1, RHOC, IGF1, KRAS, JUN, TNFRSF12A, RAC1, MAP2K1, PIK3R1, GSK3A, FOXO3, RRAS, IGFBP3, CCNE2, FASLG, MAPK8, TGFBI, RBL2, CDKN2A, PRKCB, IER3, TNFAIP6
